Gene lists read by software from the paper's tables and supplementary files (Rummagene). Names were converted to human gene symbols, whatever the organism studied; row order is not kept.

Genes (109): HMGA2, BRCC3, MNAT1, RPA4, POLG, NTHL1, PARG, NEIL3, TDG, SIRT1, SETD2, MSH6, XPC, TP53, POLK, USP47, POLL, POLD3, GTF2H1, USP45, POLB, MPG, ERCC4, RHNO1, SMUG1, FANCC, ADPRS, POLD1, NEIL1, HUS1B, PARP2, SLX4, MSH3, XAB2, UNG, RNASEH2B, DDB2, TREX1, RNASEH2C, GTF2H5, MCM9, POLR2I, ABL1, POLQ, MSH5, STN1, ERCC8, POLA1, RPA1, MSH4, CETN2, RNASEH2A, GTF2H3, RPA2, KAT5, PNKP, POLE, BRCA2, GTF2H2, XPA, PMS1, WRN, UVSSA, EXO1, MMS19, RAD23A, MLH3, RAD23B, ATXN3, ERCC6, BRIP1, ERCC2, TP73, RPA3, HUWE1, GTF2H4, COMMD1, MUTYH, SIRT6, PRMT6, FEN1, FAN1, MCM8, DDB1, HUS1, MSH2, DNA2, LIG3, ERCC1, LIG4, ERCC3, MLH1, USP7, USP44, RNF111, HMGN1, XRCC1, OGG1, PMS2, MBD4, APEX1, NEIL2, HMGA1, GTF2H2C, APEX2, LIG1, SLC30A9, PCNA, CETN1
Column: 41467_2023_39547_MOESM4_ESM.xlsx-Sheet1-Gene
Caption: and for one or more of the phenotypes in several other genes (Supplementary Data **1**)  Supplementary Data 1

Paper: PMC10310707
